Gene lists read by software from the paper's tables and supplementary files (Rummagene). Names were converted to human gene symbols, whatever the organism studied; row order is not kept.

Genes (18): AKT2 AKT3 ATM CDK2 CDKN1B CSNK1E FBXO32 G6PC3 GABARAPL1 GRB2 HOMER3 IGF1 IL6 MAPK9 PCK2 PIK3R1 PRMT1 STAT3
Column: ijms-22-06595.nxml--Gene_ID
Caption: cell aging. The next-generation sequencer identified 18 genes related to the FoxO signaling pathway (**Table 2**)  Listing of differentially expressed genes related to the FoxO signaling pathway in ADSCs derived from patients with type II diabetes mellitus using a next-generation sequencerENSG00000156804ENSG00000100889ENSG00000051128ENSG00000126457ENSG00000136244ENSG00000117020ENSG00000141349ENSG00000105221ENSG00000168610ENSG00000149311ENSG00000111276ENSG00000213923ENSG00000139112ENSG00000123374ENSG00000017427ENSG00000050748ENSG00000177885ENSG00000145675

Paper: PMC8235161
